Gene lists read by software from the paper's tables and supplementary files (Rummagene). Names were converted to human gene symbols, whatever the organism studied; row order is not kept.

Genes (1855): AAK1, AASDHPPT, ABAT, ABCA2, ABCB9, ABCG2, ABCG4, ABHD10, ABHD12, ABHD14A, ABHD17A, ABHD17B, ABHD8, ABI2, ABR, ACAP3, ACBD5, ACBD7, ACHE, ACOT7, ACOT8, ACSBG1, ACSL3, ACSL6, ACTL6B, ACTR3B, ACYP2, ADAM11, ADAM22, ADAM23, ADAP1, ADARB2, ADCY1, ADCY2, ADCY5, ADCY8, ADCYAP1R1, ADD2, ADGRA1, ADGRB1, ADGRB2, ADGRB3, ADGRL1, ADGRL3, ADISSP, ADORA1, ADORA2A, AGAP1, AGAP2, AGAP3, AGBL4, AGPAT3, AGPAT4, AHCYL1, AIF1L, AIFM3, AIRE, AJAP1, AK5, AKAP11, AKAP5, AKTIP, ALDH5A1, ALDH6A1, ALDH7A1, ALDOC, AMBN, AMER2, AMER3, AMIGO1, AMN1, AMPD2, AMZ1, AMZ2, ANAPC15, ANK2, ANK3, ANKIB1, ANKRD13B, ANKRD24, ANKRD34B, ANKRD40, ANKRD46, ANKRD63, ANKRD65, ANKS1B, ANLN, ANO3, ANO4, ANP32E, AP1AR, AP1S1, AP3B2, AP3M2, AP4S1, APBA1, APBA2, APBB1, APC, APC2, APLP1, APOE, APP, AQP4, ARAP2, ARF3, ARFGEF3, ARHGAP21, ARHGAP33, ARHGAP44, ARHGAP5, ARHGDIG, ARHGEF4, ARK2C, ARL2, ARL3, ARL5C, ARL6, ARL6IP1, ARL8A, ARNT2, ARPP19, ARPP21, ARV1, ASB1, ASF1A, ASIC1, ASIC2, ASIC3, ASPA, ASPDH, ASPHD1, ASPHD2, ASPNAT, ASRGL1, ASTN1, ASTN2, ATAT1, ATCAY, ATG13, ATG4C, ATL1, ATOH7, ATP13A2, ATP1A2, ATP1A3, ATP1B2, ATP2B1, ATP2B2, ATP5MJ, ATP6V0A1, ATP6V0C, ATP6V0E2, ATP6V1D, ATP6V1E1, ATP6V1F, ATP6V1G2, ATP6V1H, ATP9A, ATPAF1, ATXN7L3B, B3GALT1, B3GAT1, B3GAT2, B3GAT3, B3GLCT, B3GNT4, B4GALNT1, B4GALNT4, B4GAT1, BAALC, BAD, BAG4, BAP1, BBLN, BBS2, BCAN, BCAS1, BCL11A, BCL11B, BCL2L2, BCL7A, BCR, BEGAIN, BEND6, BEST1, BHLHA9, BID, BLOC1S2, BMERB1, BMP7, BMPR1B, BRINP1, BRINP2, BRINP3, BRSK1, BRSK2, BSCL2, BSN, BTBD10, BTBD17, BTBD2, BTBD9, BTRC, C10orf90, C11orf87, C12orf76, C14orf132, C18orf32, C19orf25, C19orf73, C1QL2, C1QTNF4, C1orf122, C1orf216, C1orf52, C20orf203, C2CD2L, C2orf72, C2orf80, C3orf70, C4orf50, C6orf141, C9orf78, CA10, CA11, CA14, CABLES1, CABP1, CABP7, CACNA1A, CACNA1B, CACNA1E, CACNA1I, CACNA2D3, CACNB4, CACNG2, CACNG3, CACNG4, CACNG5, CACNG7, CACNG8, CACYBP, CADM2, CADM4, CADPS, CALB1, CALM1, CALM2, CALM3, CALN1, CALY, CAMK1D, CAMK1G, CAMK2A, CAMK2B, CAMK2N1, CAMK2N2, CAMK4, CAMKK1, CAMKK2, CAMKMT, CAMKV, CAMTA1, CARMIL2, CARNMT1, CARNS1, CASD1, CASKIN1, CBARP, CBR1, CBX1, CCDC106, CCDC177, CCDC184, CCDC78, CCDC85B, CCDC88A, CCDC92, CCER2, CCM2, CCP110, CCSAP, CDH10, CDH20, CDH22, CDH4, CDH8, CDH9, CDIP1, CDK17, CDK18, CDK19, CDK2AP1, CDK5, CDK5R1, CDK5R2, CDKN2D, CELF3, CELF4, CELF5, CELSR2, CEND1, CENPB, CEP15, CEP97, CERCAM, CERS1, CERS5, CFAP263, CFAP68, CGB2, CGREF1, CHADL, CHAT, CHN1, CHRM1, CHRM4, CHRNB2, CHST1, CHST10, CHST6, CIMIP5, CIT, CKB, CKMT1B, CLASP2, CLCN3, CLDN10, CLDN6, CLDND1, CLEC2L, CLIP2, CLIP3, CLN8, CLPTM1, CLSTN1, CLSTN3, CLU, CLVS1, CLVS2, CMC2, CMTM4, CMTM5, CNDP1, CNIH2, CNIH3, CNMD, CNNM1, CNP, CNPY1, CNTFR, CNTN1, CNTN2, CNTNAP2, CNTNAP4, CNTNAP5, COA5, COA6, COBL, COCH, COL20A1, COL9A1, COL9A2, COLGALT2, COPS9, CORO2B, CORT, COX4I1, COX6A1, CPE, CPLX1, CPLX2, CPNE5, CPNE6, CPNE9, CPT1C, CRACDL, CRB1, CRB2, CREG2, CRH, CRIPT, CRMP1, CRTC1, CRYGA, CRYL1, CRYM, CSMD1, CSMD2, CSMD3, CSPG5, CSRNP3, CST3, CSTPP1, CTNNA2, CTNNA3, CTNND2, CTTNBP2, CTXN1, CTXN2, CTXND1, CXXC4, CYFIP2, CYP46A1, CYRIA, CYRIB, DAAM2, DACT2, DAGLA, DBNDD1, DBNDD2, DBP, DBX2, DCAKD, DCK, DCLK1, DCLK2, DCTN1, DCTN6, DDA1, DDAH1, DDHD2, DDN, DDO, DEAF1, DENND11, DENND5A, DENND6B, DESI1, DGKB, DGKI, DGKZ, DIP2B, DIPK1A, DIPK1C, DIRAS2, DISP3, DLG1, DLG2, DLG4, DLGAP1, DLGAP2, DLGAP3, DLL3, DLX1, DLX6, DMTN, DNAJB2, DNAJC12, DNAJC18, DNAJC5, DNAJC6, DNAJC7, DNAL1, DNER, DNM1, DNM3, DNPH1, DOCK1, DOCK3, DOCK4, DOHH, DOK5, DOK6, DPF1, DPP10, DPP6, DPY19L3, DPYSL2, DPYSL4, DPYSL5, DRC11, DRD1, DRD2, DRD3, DRD5, DSCAM, DSCAML1, DTNA, DTNB, DTNBP1, DUSP8, DYNC1I1, DYNC1LI2, DYNLL1, DYNLL2, DYNLRB1, DYNLT2B, ECE2, EDNRB, EEIG1, EFNB3, EFR3B, EGR4, EHMT2, EID2, EID2B, EIF4E, EIF4E1B, EIPR1, ELAVL3, ELFN2, ELMO1, ELMO2, ELMOD1, ELOB, ELOVL2, ENC1, ENHO, ENKUR, ENO2, ENO4, ENOPH1, ENTPD3, ENTREP2, EPB41L1, EPHB1, EPHB6, EPHX4, EPN2, ERBB4, ERBIN, ERC2, ERI3, ERICH3, ERMN, ETFRF1, ETNPPL, EVI2A, EVI5L, EVL, EXD2, EXOC1L, EXTL2, EYA1, FAIM2, FAM107A, FAM107B, FAM131A, FAM131B, FAM131C, FAM135B, FAM149A, FAM149B1, FAM163B, FAM168A, FAM168B, FAM169A, FAM171A1, FAM171A2, FAM171B, FAM181B, FAM184A, FAM184B, FAM217B, FAM219A, FAM222A, FAM234B, FAM237A, FAM241B, FAM43B, FAM50B, FAM81A, FAM90A1, FAT3, FBLL1, FBXL15, FBXL16, FBXL17, FBXL19, FBXO2, FBXO41, FBXO44, FBXO45, FBXW11, FBXW4, FCHO1, FDX2, FEZ1, FEZF1, FEZF2, FGF1, FGF17, FGFBP3, FGFR2, FGFR3, FIG4, FIZ1, FKBP1B, FKBP8, FLRT1, FMN2, FMNL2, FN3K, FN3KRP, FOXD4L3, FOXE3, FOXG1, FOXRED1, FOXRED2, FRA10AC1, FRMD5, FRRS1L, FSD1, FSD1L, FSTL4, FSTL5, FUT9, FXYD7, FYN, FZD3, GAB2, GABARAPL2, GABBR1, GABBR2, GABRA1, GABRA2, GABRA4, GABRA5, GABRA6, GABRB1, GABRB2, GABRB3, GABRD, GABRG1, GABRG2, GAD1, GAD2, GAL3ST3, GALNT13, GALNTL6, GAP43, GAREM2, GAS7, GBX2, GCSH, GDAP1, GDAP1L1, GDF1, GDF11, GDPD1, GET1, GFAP, GINS3, GIT1, GJC2, GLRA1, GLRB, GLUD1, GMFB, GNA12, GNAL, GNAO1, GNAQ, GNAZ, GNB1, GNB5, GNG3, GNG4, GNG7, GNL1, GOLGA7, GOLGA7B, GPC5, GPD2, GPHN, GPM6A, GPR12, GPR137B, GPR137C, GPR139, GPR149, GPR151, GPR158, GPR162, GPR19, GPR27, GPR37, GPR37L1, GPR45, GPR52, GPR6, GPR61, GPR62, GPR75, GPR83, GPR85, GPR88, GPRC5B, GRAMD2B, GRIA1, GRIA2, GRIA4, GRID1, GRID2, GRID2IP, GRIK1, GRIK2, GRIK4, GRIN1, GRIN2A, GRIN2B, GRIN2C, GRM1, GRM3, GRM4, GRM5, GRM7, GRM8, GSG1L, GSK3A, GSX1, GTF2H5, GUCY1A2, GUCY1B1, GUK1, H2AZ2, HABP4, HACD2, HACD3, HACE1, HAGHL, HAP1, HAPLN2, HCFC1R1, HCN2, HCRT, HDAC11, HDDC2, HDGFL3, HDHD2, HECW1, HEPACAM, HES5, HEY1, HHIP, HHIPL1, HIGD1A, HIGD1B, HINT3, HIPK2, HIPK4, HMGCLL1, HMX1, HPCA, HPCAL4, HRAS, HRH3, HS3ST4, HS3ST5, HSD11B1L, HSPBP1, HTR1D, HTR1E, HTR5A, HTR6, HTRA1, ICAM5, ICOSLG, IDNK, IFNA21, IFNA6, IFT27, IGFL4, IGIP, IGLON5, IGSF11, IGSF21, IGSF22, IGSF8, IL17D, IMMP1L, IMPG1, INA, INPP5F, INSM2, INSYN1, INSYN2A, IPO13, IQCE, IQCK, IQSEC1, IQSEC3, ISCA1, ISLR2, ITFG1, ITGAE, ITM2C, ITPK1, ITPKA, ITPKB, JAKMIP1, JAKMIP2, JAKMIP3, JPH3, JPH4, KAT2B, KATNB1, KBTBD11, KBTBD6, KCNA1, KCNA2, KCNA4, KCNA6, KCNAB1, KCNAB2, KCNC1, KCND2, KCNF1, KCNG3, KCNG4, KCNH3, KCNH4, KCNH8, KCNIP1, KCNIP2, KCNIP4, KCNJ10, KCNJ14, KCNJ4, KCNJ9, KCNK10, KCNK18, KCNK4, KCNMB4, KCNN1, KCNN3, KCNQ2, KCNQ3, KCNQ5, KCNT1, KCNV1, KCTD1, KCTD13, KCTD16, KCTD17, KCTD2, KCTD4, KCTD8, KHDC1, KHDC1L, KHDC3L, KHDRBS2, KIAA0319, KIAA0408, KIAA0513, KIAA0930, KIAA1549L, KIF1A, KIF1B, KIF21A, KIF25, KIF3A, KIF3B, KIF3C, KIF5A, KIF5B, KIF5C, KIF6, KIFAP3, KIFC2, KIRREL3, KLC1, KLC2, KLF16, KLHDC3, KLHL1, KLHL2, KLHL32, KLHL35, KLHL5, KLRC2, KLRC3, KNDC1, KPTN, KRT222, KYAT1, LACC1, LAMP5, LANCL1, LANCL2, LARP6, LARS2, LCMT1, LCN9, LDLRAD4, LGI1, LGI3, LHFPL3, LHFPL4, LHPP, LHX2, LHX8, LIN7B, LINGO1, LINGO3, LIX1, LLGL1, LMBRD2, LMO3, LMTK3, LPAR1, LPCAT4, LRP11, LRP1B, LRP3, LRP4, LRPAP1, LRRC10B, LRRC3B, LRRC4, LRRC49, LRRC4B, LRRC4C, LRRC7, LRRN1, LRRN2, LRRTM1, LRRTM2, LRRTM3, LRRTM4, LRTM2, LSAMP, LUZP2, LY6G5C, LY6H, LYPD1, LYRM9, LYSMD2, LZTS1, LZTS3, MAD1L1, MAG, MAGI2, MANEAL, MAP1A, MAP1LC3A, MAP2, MAP2K1, MAP2K4, MAP3K10, MAP4K4, MAP6, MAP6D1, MAP7, MAP9, MAPK1, MAPK10, MAPK11, MAPK3, MAPK4, MAPK8IP2, MAPK9, MAPRE2, MAPRE3, MAPT, MARCKSL1, MARK4, MAST3, MATK, MATR3, MBOAT2, MBP, MC4R, MCF2L2, MCHR2, MCTP1, MDGA2, MED29, MED9, MEGF10, MEGF11, MEGF8, MEIS2, MEPE, METRN, METTL21A, METTL26, METTL9, MFAP3L, MGAT3, MGAT5B, MICU3, MIEN1, MINDY4B, MKKS, MKRN3, MLC1, MLF2, MLLT11, MLST8, MMD, MMD2, MMP17, MMP24, MOAP1, MOB3B, MOBP, MOCS2, MOG, MORN4, MPP2, MRFAP1, MRFAP1L1, MRO, MRPL28, MRPL41, MRPL48, MRPS14, MSANTD1, MT3, MTA3, MTCL3, MTMR10, MTMR7, MTSS2, MTURN, MVB12B, MYH15, MYO10, MYO5A, MYO6, MYORG, MYPOP, MYRF, MYT1, MYT1L, MZT1, NAA38, NABP2, NACAD, NACC1, NACC2, NAGPA, NALCN, NALF1, NANOS3, NAP1L4, NAP1L5, NAPB, NAPG, NAT14, NCAM1, NCAM2, NCAN, NCDN, NCEH1, NCS1, NDFIP1, NDRG2, NDRG3, NDRG4, NDST3, NDUFA3, NDUFAF8, NDUFB8, NDUFS3, NECAB1, NECAB2, NECAP1, NEFM, NELL2, NENF, NETO1, NETO2, NEURL1, NF2, NFASC, NGEF, NGRN, NHLH1, NICOL1, NIM1K, NIPA1, NIPAL3, NKAIN2, NKAIN3, NKAIN4, NKIRAS1, NKX1-2, NKX2-2, NKX6-2, NLGN1, NLGN2, NLK, NMNAT2, NOL4, NOS1, NOS1AP, NOVA2, NPAS3, NPTN, NPY, NR2E1, NRCAM, NRG3, NRGN, NRIP3, NRL, NRN1L, NRSN1, NRSN2, NRXN1, NRXN2, NSF, NSG2, NSL1, NSMF, NT5C3B, NT5M, NTHL1, NTM, NTN3, NTPCR, NTRK2, NTSR2, NUDCD3, NUDT3, NWD1, NXPH1, NYAP1, OAZ2, OCIAD1, ODAPH, OGDHL, OLFM1, OLFM2, OLFM3, OLIG1, OLIG2, OMG, ONECUT2, OPALIN, OPCML, OPN4, OPRD1, OPRK1, OPRL1, OR13J1, OR14I1, OR1F1, OR2H2, OR2L13, OR9A2, OSBP2, OSBPL1A, OTOF, OTUB1, OTUD7A, P2RY12, PAAF1, PACC1, PACS2, PACSIN1, PAFAH1B3, PAIP2B, PAK5, PALM, PANX2, PANX3, PAPSS1, PAQR4, PAQR6, PAQR8, PARD6A, PASK, PAX6, PCDH10, PCDH15, PCDH8, PCDH9, PCLO, PCNX2, PCP4, PCP4L1, PDE10A, PDE1B, PDE6B, PDE6D, PDE6H, PDE7B, PDP1, PDPK1, PDXK, PDXP, PDYN, PDZD2, PDZD7, PEA15, PELI3, PENK, PET117, PEX10, PEX16, PEX5, PEX5L, PFDN2, PFDN6, PFN2, PGBD5, PHACTR1, PHACTR3, PHF24, PHGDH, PHLPP1, PHYHIP, PHYHIPL, PIANP, PIGX, PIK3R2, PIN1, PINK1, PIP4K2A, PITHD1, PITPNC1, PKP4, PLA2G12A, PLCB1, PLEKHB1, PLEKHB2, PLK5, PLLP, PLPP4, PLPPR1, PLPPR3, PLPPR4, PLPPR5, PLSCR5, PMP2, PMVK, PNKD, PNMA1, PNMA2, PNMA8A, PNMA8B, PNPLA8, PODXL2, POGK, POLN, POLR2F, POLR2I, POLR3H, PON2, POU3F2, POU3F3, POU6F1, PPFIA2, PPFIA4, PPM1H, PPP1R16B, PPP1R1B, PPP1R7, PPP1R9A, PPP1R9B, PPP2CA, PPP2CB, PPP2R1A, PPP2R2B, PPP2R2C, PPP2R5B, PPP3CA, PPP3R1, PPP4R4, PRB2, PRDM12, PREPL, PREX1, PREX2, PRKACB, PRKAR1B, PRKCA, PRKCB, PRKCG, PRKCZ, PRMT8, PRNP, PRR18, PRR36, PRR7, PRRT1, PRRT2, PRRT3, PRSS35, PRTFDC1, PSAT1, PSD, PSD2, PSD3, PSMC3, PSME3IP1, PSRC1, PSTK, PTN, PTP4A2, PTPN11, PTPN5, PTPN7, PTPRA, PTPRD, PTPRN, PTPRN2, PTPRR, PTPRT, PTPRZ1, PURG, PXK, QDPR, QKI, QTMAN, RAB11FIP4, RAB15, RAB22A, RAB26, RAB3A, RAB3C, RAB3IP, RAB40B, RAB4B, RAB5A, RAB6A, RAB6B, RAB6C, RABEP1, RABEPK, RABL6, RAC1, RALYL, RANBP3L, RAP1GAP, RAP1GDS1, RAP2A, RAPGEF4, RAPGEF5, RASD2, RASGEF1A, RASGRF1, RASL10A, RASSF2, RBFOX1, RBM48, RBSN, RBX1, RCOR2, REEP2, REEP5, RELL2, RESP18, RFK, RFPL2, RFTN2, RGR, RGS12, RGS14, RGS20, RGS4, RGS7, RGS7BP, RGS8, RGS9, RHBDD2, RHBDL1, RHBDL3, RHOBTB2, RHOU, RIC8B, RIMKLA, RIMS1, RIMS2, RIMS3, RIMS4, RIPPLY2, RIPPLY3, RIT2, RLBP1, RLIG1, RMDN3, RND2, RNF11, RNF112, RNF141, RNF144A, RNF157, RNF175, RNF182, RNF187, RNF208, RNF220, RNFT2, ROBO2, ROGDI, ROM1, RORB, RPH3A, RPRML, RPS6KL1, RSPH1, RTF2, RTN1, RTN3, RTN4, RTP5, RUFY3, RUNDC1, RUNDC3A, RUNDC3B, RXRG, RYR3, S100B, S1PR5, SALL2, SALL3, SAMD10, SAMD12, SAMD14, SAP18, SAPCD2, SARAF, SCAMP1, SCAMP5, SCD5, SCG2, SCG3, SCG5, SCN1A, SCN2A, SCN2B, SCN3A, SCN3B, SCN4B, SCOC, SCRG1, SCRN1, SCRN3, SCRT2, SDC3, SEC14L5, SEC61A2, SEC62, SELENOT, SELENOW, SEMA4D, SEMA6B, SEPTIN3, SEPTIN4, SEPTIN5, SEPTIN7, SEPTIN8, SERGEF, SERINC1, SERP2, SERPINI1, SESN3, SEZ6, SEZ6L, SEZ6L2, SFXN5, SGIP1, SGK3, SGSM2, SGTB, SH2D5, SH3GL2, SH3GL3, SHANK1, SHISA4, SHISA7, SHISA9, SHTN1, SIAH3, SIK3, SIPA1L1, SIRAL1, SIRPA, SIRT2, SIRT3, SIX3, SKA2, SLAIN1, SLC10A4, SLC12A5, SLC14A1, SLC15A2, SLC15A5, SLC16A14, SLC16A8, SLC18A3, SLC18B1, SLC1A2, SLC1A3, SLC1A4, SLC1A6, SLC22A17, SLC24A2, SLC25A18, SLC25A22, SLC25A23, SLC25A33, SLC25A41, SLC2A13, SLC32A1, SLC35D3, SLC35F1, SLC35F3, SLC39A12, SLC44A1, SLC45A1, SLC48A1, SLC4A10, SLC4A4, SLC5A11, SLC5A7, SLC68A1, SLC6A1, SLC6A11, SLC6A12, SLC6A15, SLC6A17, SLC7A11, SLC7A14, SLC8A2, SLC9A5, SLCO1A2, SLCO1C1, SLIT1, SLITRK1, SLITRK5, SMARCD3, SMIM13, SMIM17, SMIM18, SMIM29, SMIM8, SMOX, SNAP25, SNAP47, SNAP91, SNCA, SNCB, SNN, SNORC, SNPH, SNRNP25, SNRPN, SNTA1, SNTG1, SNU13, SNURF, SNX27, SNX32, SOD1, SORCS2, SORCS3, SOWAHA, SOX1, SOX11, SOX2, SOX21, SOX8, SOX9, SP9, SPAG16, SPAST, SPATA2, SPATA2L, SPECC1, SPEF1, SPINK9, SPOCK2, SPOCK3, SPRED1, SPRYD3, SPTAN1, SPTBN1, SPTBN4, SPX, SRARP, SRGAP3, SRI, SRP9, SRRM3, SRRM4, SSBP4, SST, ST18, ST6GALNAC6, ST8SIA3, STH, STK32C, STMN2, STMN3, STMN4, STOML1, STON2, STOX1, STOX2, STRIP2, STUM, STX1B, STXBP1, STXBP5L, STXBP6, SUGT1, SULT4A1, SUSD4, SV2A, SV2B, SV2C, SVOP, SYN3, SYNDIG1, SYNDIG1L, SYNGR1, SYNGR3, SYNJ1, SYNJ2, SYNPR, SYT1, SYT11, SYT12, SYT2, SYT3, SYT4, SYT5, SYT6, SYT9, TAC1, TAC3, TAF13, TAFA1, TAFA5, TAGLN3, TANC2, TAOK3, TARS3, TATDN3, TBC1D12, TBC1D13, TBC1D31, TBCB, TCAF1, TCEA2, TCFL5, TECPR2, TECTA, TEDC1, TEF, TERF2IP, TESC, TESPA1, TEX2, TFAP2E, TFPT, THAP10, THRA, THY1, TIAM1, TLCD5, TMA7, TMC7, TMCC2, TMED8, TMEFF1, TMEFF2, TMEM120B, TMEM121, TMEM121B, TMEM130, TMEM132A, TMEM132B, TMEM132D, TMEM132E, TMEM144, TMEM145, TMEM14A, TMEM151A, TMEM151B, TMEM158, TMEM160, TMEM169, TMEM17, TMEM170B, TMEM178A, TMEM179, TMEM196, TMEM198, TMEM219, TMEM229A, TMEM235, TMEM240, TMEM25, TMEM271, TMEM278, TMEM59L, TMEM74, TMEM74B, TMEM9, TMEM91, TMEM94, TMEM9B, TMOD2, TMTC4, TNIK, TNK2, TNPO2, TNR, TOMM20, TOMM70, TP53BP2, TP53INP2, TPBGL, TPD52L1, TPPP, TPRG1L, TRAK2, TRAM1L1, TRAPPC6B, TRIM11, TRIM17, TRIM2, TRIM23, TRIM37, TRIM41, TRIM46, TRIM67, TRIM9, TRPC3, TRPM2, TRPM3, TRUB2, TSC22D4, TSLIG3C, TSPAN3, TSPAN5, TSPOAP1, TSPYL1, TSPYL4, TTBK1, TTC3, TTC7B, TTC9B, TTL, TTLL7, TTYH1, TTYH2, TUBA1A, TUBA8, TUBB2A, TUBB2B, TUBB3, TUBB4A, TUBG2, TULP4, TUSC2, TVP23A, TXNL4A, TYRO3, UBAP1L, UBE2M, UBE2V2, UBE3D, UBL3, UBL5, UBQLN4, UCHL1, UCK1, UCN, UFC1, UGT8, UNC13A, UNC13C, UNC5A, UNC79, UNC80, UQCC6, UROS, USE1, USF2, USP46, VAMP2, VAPB, VAT1L, VAX1, VPS26B, VPS37D, VPS53, VSNL1, VSTM2A, VSTM2B, VSX1, VTI1B, VWC2L, VXN, WASF1, WASF3, WBP2, WDR17, WDR47, WDR7, WIF1, WIPF2, WIPF3, WNK1, WNT1, WNT10B, WNT7A, WNT8A, WSB2, WSCD1, WWC1, WWOX, YJEFN3, YPEL4, YWHAE, YWHAG, ZBED11, ZBTB18, ZBTB47, ZBTB8B, ZCCHC17, ZCCHC24, ZCRB1, ZDHHC11B, ZDHHC22, ZEB2, ZER1, ZFP1, ZFP57, ZFR, ZFYVE16, ZFYVE28, ZIC1, ZIC2, ZIC4, ZMAT2, ZMAT4, ZNF285, ZNF30, ZNF365, ZNF428, ZNF534, ZNF536, ZNF575, ZNF576, ZNF664, ZNF667, ZNF680, ZNF771, ZNF804A, ZNF853, ZNF883, ZNF98, ZNG1F, ZNRF3, ZSWIM9
Column: 41467_2020_20087_MOESM11_ESM.xlsx-Supplementary_Data_8B-FinucaneSEG_Brain_Putamen_basal_ganglia
Caption: S-LDSC. We determined that the non-coding annotations retained the bulk of the overall signals (**8**)  Supplementary Dataset 8

Genes (1952): A4GALT, AADACL4, AAGAB, ABCA4, ABCC2, ABCC4, ABCC6, ABCD4, ABHD11, ABHD14B, ABRACL, ABTB2, ACAA1, ACAA2, ACAD10, ACAD8, ACADM, ACADSB, ACADVL, ACAT1, ACBD4, ACMSD, ACOT1, ACOT11, ACOT4, ACOT6, ACP1, ACP2, ACP5, ACP6, ACSF2, ACSF3, ACSM2A, ACSM2B, ACSM3, ACSS1, ACTMAP, ACTR3C, ACTR8, ACVR1B, ACY1, ACY3, ADAMTS16, ADAMTSL2, ADAT3, ADGRF1, ADGRF3, ADGRF5, ADGRG1, ADI1, ADM2, ADPRS, ADRA2C, AFMID, AFP, AGMAT, AGRN, AGXT2, AHCY, AIF1L, AIG1, AJUBA, AK2, AK3, AK4, AKR1A1, AKR7A2, ALDH16A1, ALDH1A2, ALDH1L1, ALDH4A1, ALDH6A1, ALDH8A1, ALDOB, ALG12, ALS2CL, ALX1, AMACR, AMDHD2, AMFR, AMN, ANAPC13, ANKDD1B, ANKS4B, ANO10, ANPEP, ANTKMT, ANXA11, ANXA4, ANXA9, AOC1, AP1G1, AP1M2, AP1S3, AP3B1, AP3D1, AP5M1, AP5S1, APBA3, APEH, APH1A, APLP2, APOL1, APOM, APP, APRT, AQP2, AQP6, ARAP3, AREL1, ARFGAP3, ARFRP1, ARG2, ARHGAP18, ARHGAP24, ARHGAP29, ARHGAP8, ARHGDIA, ARHGEF16, ARHGEF18, ARHGEF28, ARHGEF3, ARHGEF35, ARHGEF38, ARHGEF5, ARL15, ARL16, ARL4D, ARL6IP4, ARMC7, ARMH4, ARPC4, ARRDC1, ARTN, ASB13, ASCL4, ASIC5, ASL, ASPDH, ASPSCR1, ASS1, ATAD3B, ATAD3C, ATG4B, ATG4D, ATOX1, ATP10D, ATP12A, ATP1A1, ATP1B1, ATP5F1A, ATP5F1C, ATP5F1D, ATP5F1E, ATP5IF1, ATP5MC1, ATP5MC2, ATP5MC3, ATP5MF, ATP5MG, ATP5PD, ATP6V0A4, ATP6V0B, ATP6V0C, ATP6V0D2, ATP6V0E1, ATP6V1A, ATP6V1B1, ATP6V1C2, ATP6V1F, ATP6V1G1, ATP6V1G3, ATPAF2, ATRAID, AUH, AURKAIP1, B4GALT3, B4GALT7, B9D2, BAG1, BAIAP2L2, BATF2, BBOX1, BBS1, BBS12, BCAM, BCAR1, BCAT2, BCKDK, BCL2L1, BCL7C, BCO1, BCS1L, BDH2, BDKRB2, BEND5, BEND7, BET1L, BHMT, BHMT2, BICC1, BICDL1, BIVM, BKGD, BLNK, BLOC1S1, BLOC1S5, BLTP2, BNIP1, BOLA1, BOLA3, BORCS8, BPGM, BPHL, BPIFA2, BPNT1, BRMS1, BSG, BSND, BTBD7, C11orf52, C12orf75, C14orf119, C14orf93, C15orf40, C17orf75, C19orf25, C19orf53, C1D, C1QTNF12, C1QTNF5, C1orf210, C1orf226, C1orf53, C2CD4A, C2orf15, C5orf15, C6orf136, C7, C8orf82, CA12, CA13, CA2, CA8, CAAP1, CACFD1, CALB1, CALCR, CAPG, CAPN10, CAPN12, CAPN15, CAPNS1, CARD10, CARHSP1, CASP6, CASR, CAT, CATIP, CBR1, CBR4, CC2D1B, CCDC12, CCDC148, CCDC198, CCDC24, CCDC28A, CCDC30, CCDC51, CCDC57, CCNC, CCNP, CCSER1, CD2AP, CDH16, CDH6, CDK10, CDK2AP2, CDK3, CDKL1, CDKN1C, CELF6, CELSR1, CENPS, CER1, CERS2, CFAP221, CFAP410, CFAP68, CFI, CGNL1, CHCHD1, CHCHD5, CHDH, CHID1, CHKB, CHMP1A, CHMP2A, CHMP4C, CHMP5, CHMP6, CHP1, CHTF8, CIAO2A, CIAO2B, CIAO3, CIAPIN1, CIB1, CISD2, CISH, CLBA1, CLCF1, CLCN7, CLCNKA, CLCNKB, CLDN10, CLDN14, CLDN16, CLDN24, CLDN4, CLDN8, CLEC18A, CLEC18B, CLEC18C, CLIC1, CLINT1, CLK2, CLMN, CLN3, CLN5, CLN6, CLNK, CLPP, CLPTM1L, CLRN3, CLTA, CLUH, CLYBL, CMBL, CMC1, CMTM4, CMTM7, CNDP2, CNKSR3, CNN3, CNOT11, CNPPD1, COA3, COA4, COASY, COBLL1, COL18A1, COL4A3, COL4A4, COLEC11, COMMD10, COMMD4, COMMD5, COMMD7, COMMD8, COMMD9, COMTD1, COPZ1, COQ4, COQ9, COX11, COX14, COX16, COX5B, COX6A1, COX6B1, COX7A2L, COX7C, COX8A, CPAMD8, CPN2, CPT1A, CPT2, CPTP, CPVL, CRADD, CRB2, CRB3, CRHBP, CRIPTO, CRYAA, CRYBB3, CRYL1, CRYZ, CSNK1D, CTDSP1, CTDSPL, CTNS, CTSA, CTSC, CTSD, CTSH, CTTN, CTXN3, CUBN, CUEDC1, CUTA, CXXC5, CYB561D2, CYB5A, CYB5D1, CYB5D2, CYC1, CYFIP2, CYP24A1, CYP27B1, CYP4A11, CYP4A22, CYP4F3, CYP4V2, CYREN, CYS1, CYSTM1, D2HGDH, DAB2, DAD1, DALRD3, DAO, DAP, DAPK1, DARS2, DAZAP2, DBI, DCAF11, DCDC2, DCPH1, DCPS, DCTPP1, DCXR, DDC, DDIT3, DDR1, DDT, DDTL, DDX56, DECR1, DECR2, DEFB1, DENND2D, DEPTOR, DERA, DHDH, DHRS12, DHRS4, DHRS4L2, DHRS7B, DHTKD1, DIAPH1, DLST, DMAC2, DMGDH, DMRT2, DMRTA1, DNAAF11, DNAJC11, DNAJC16, DNAJC17, DNAJC19, DNAJC22, DNASE1, DNASE1L3, DNM2, DNMT3L, DNPH1, DOCK6, DOK4, DPEP1, DPM2, DPM3, DPP3, DPP4, DPY30, DPYS, DRC4, DRG2, DUSP15, DUSP23, DYNC2I2, DYNC2LI1, DYNLT1, EAF2, EBNA1BP2, ECH1, ECHDC3, ECHS1, ECI1, ECI2, EDDM3A, EDEM2, EDF1, EEF1AKMT3, EEF1E1, EFCAB13, EFHD1, EGF, EHHADH, EIF3K, EIF6, ELFN1, ELMO3, ELP6, EMC10, EMC6, EMCN, EMX1, EMX2, ENAM, ENDOV, ENG, ENKD1, ENO1, ENOSF1, ENPEP, ENPP3, ENPP7, ENTPD5, EPB41L4A, EPB41L5, EPCAM, EPCIP, EPHX2, EPO, EPOR, EPS8L2, ERBB2, ERCC8, ERGIC3, ERICH1, ERICH4, ERICH5, ERLN, ERMP1, ERP27, ERP29, ERVMER34-1, ERVV-2, ESM1, ESPN, ESRRA, ESRRB, ESRRG, ETNK2, EVA1A, EVA1B, EVC, EXD3, EXOC3L4, EYA3, F11R, F2RL1, FAAP20, FADD, FAH, FAHD1, FAM107B, FAM110C, FAM149A, FAM151A, FAM151B, FAM167B, FAM174C, FAM20A, FAM20C, FAM24B, FARP1, FASTK, FASTKD3, FAT1, FBN3, FBP1, FBXL15, FBXO17, FBXW9, FCAMR, FCRLB, FCSK, FECH, FGF9, FGFR4, FHIT, FKBP2, FLRT3, FLT4, FMC1, FMO1, FMO4, FN3K, FNBP1L, FNIP2, FOLR1, FOXI1, FOXI2, FRAS1, FREM1, FREM2, FRK, FRMD1, FTCD, FTL, FTSJ3, FUCA1, FUCA2, FUOM, FUT6, FXYD2, FXYD4, FYB2, FZD8, G6PC3, GAA, GABARAP, GABARAPL1, GADD45A, GAK, GAL3ST1, GALE, GALK1, GALK2, GALM, GALNS, GALNT11, GALNT14, GALT, GAREM1, GATD3, GATM, GBA2, GBP3, GCGR, GCH1, GCHFR, GCM1, GCNT2, GDA, GDF15, GDF3, GDF7, GDPGP1, GET3, GET4, GGACT, GGH, GGT1, GGT5, GGT6, GHDC, GHITM, GIPC2, GLB1, GLDC, GLI4, GLIS1, GLIS2, GLIS3, GLMP, GLRX, GLRX5, GLS, GLTPD2, GLYAT, GLYATL1, GMNC, GMPR2, GNA14, GNG5, GNGT1, GNPDA1, GNS, GON7, GOSR2, GPAA1, GPAT3, GPR108, GPR137B, GPR160, GPR39, GPRC5C, GPRC6A, GPS1, GPS2, GPX1, GPX3, GRAMD1C, GRB14, GRB7, GRHPR, GRIN3B, GRPEL1, GRTP1, GSDMD, GSR, GSS, GSTA1, GSTA2, GSTK1, GSTM4, GSTO2, GSTP1, GTF2H2, GTF3C6, GUCD1, H2BC5, HAAO, HACL2, HAGH, HAO2, HAVCR1, HAVCR2, HDDC3, HDGF, HDHD3, HELT, HEPACAM2, HERPUD1, HEXA, HGD, HHAT, HIBADH, HIBCH, HIF1A, HIGD2A, HINT1, HINT2, HIP1R, HKDC1, HLA-A, HMG20B, HMGCL, HMGN3, HMOX2, HMX2, HNF1A, HNF4A, HOGA1, HOOK1, HOXA2, HOXA3, HOXA5, HOXA6, HOXA7, HOXA9, HOXB1, HOXB2, HOXB3, HOXB4, HOXB5, HOXB6, HOXB7, HOXB8, HOXB9, HOXC10, HOXC4, HOXC5, HOXC6, HOXC9, HOXD1, HOXD10, HOXD11, HOXD3, HOXD4, HOXD8, HOXD9, HPD, HPN, HRNR, HS3ST1, HS6ST1, HSBP1, HSBP1L1, HSCB, HSD11B2, HSD17B14, HSD17B8, HSD3B7, HSPD1, HSPE1, HTR3D, HUNK, HYAL1, HYI, HYKK, ICOSLG, IDH2, IDNK, IER3, IER3IP1, IFNA14, IFNA17, IFT22, IFT43, IGFBP7, IGFLR1, IGSF3, IL11, IL17RB, IL18BP, IL32, IL33R, ILDR1, ILF2, IMMP2L, IMPA2, INSL4, INSRR, IPO4, IQCK, IRF3, IRF5, IRF9, IRGM, IRX1, IRX2, ISCA2, ISCU, ISOC2, ISYNA1, ITGA2, ITGA3, ITGB6, ITM2B, ITPA, IVNS1ABP, IZUMO1R, JMJD8, JPT2, JTB, KCNE3, KCNH6, KCNJ1, KCNJ15, KCNJ16, KCNK13, KCNK5, KCTD14, KDELR1, KDF1, KGD4, KHK, KIAA1191, KIAA1549, KIF12, KIF13B, KIF3B, KIFC3, KL, KLHDC7A, KLHDC7B, KLHL14, KMO, KNG1, KRT18, L2HGDH, LACTB2, LAMA1, LAMC2, LAMC3, LAMP1, LAMTOR1, LAMTOR2, LAMTOR5, LAP3, LAPTM4B, LARGE2, LDAH, LDHB, LDHD, LEPROT, LETMD1, LGALS2, LGMN, LGR4, LGSN, LIME1, LIPT2, LITAF, LLGL2, LMAN2, LMF2, LMNTD2, LMO2, LMX1B, LPCAT3, LPIN2, LPIN3, LRATD2, LRBA, LRP2, LRPAP1, LRRC19, LRRC28, LRRC61, LRRC75B, LRRN2, LRRN4, LSM1, LSM3, LSM4, LY6L, LYG1, LYPLA1, LYPLA2, LYPLAL1, LYRM1, LYSET, MACC1, MACROD1, MACROH2A2, MAEA, MAF, MAIP1, MAL, MAN1C1, MAP3K13, MAP3K21, MAPK1IP1L, MAPKAPK2, MARCHF9, MARVELD2, MARVELD3, MAT2B, MBD4, MCAT, MCCC1, MCCC2, MCCD1, MCEE, MCRIP2, MCRS1, MCUR1, MDP1, ME3, MECOM, MED11, MED16, MED20, MED7, MED9, MEI4, MELTF, MET, METTL1, METTL23, METTL27, METTL9, MFAP3L, MFHAS1, MFSD12, MGAT4B, MGMT, MGST3, MIA2, MICOS10, MICOS13, MICU2, MIEF2, MIEN1, MINDY1, MIOX, MIPEP, MISP3, MIX23, MMAA, MMAB, MMP7, MOB1B, MOCS2, MOGS, MORN2, MOV10, MOXD1, MPC1, MPC2, MPDU1, MPLKIP, MPND, MPPE1, MPST, MPV17L2, MRI1, MRPL11, MRPL12, MRPL13, MRPL15, MRPL16, MRPL17, MRPL19, MRPL2, MRPL21, MRPL22, MRPL23, MRPL27, MRPL28, MRPL34, MRPL38, MRPL4, MRPL42, MRPL43, MRPL44, MRPL47, MRPL49, MRPL52, MRPL54, MRPL57, MRPL58, MRPS11, MRPS12, MRPS16, MRPS18B, MRPS2, MRPS23, MRPS24, MRPS26, MRPS34, MRPS35, MRPS5, MRPS6, MRPS7, MRRF, MSH5, MSRA, MST1, MT1F, MT1G, MT1H, MTARC2, MTCH2, MTFP1, MTFR1, MTG1, MTHFS, MTMR10, MTNR1A, MTRES1, MTX2, MUC1, MUC20, MUL1, MVB12A, MVK, MVP, MYCBP, MYL12B, MYO15B, MYO3B, MYO5B, MYO6, NAA20, NAA60, NAGLU, NAGS, NAPRT, NAT8, NAXE, NDUFA11, NDUFA13, NDUFA2, NDUFA6, NDUFA7, NDUFA9, NDUFB1, NDUFB2, NDUFB3, NDUFB5, NDUFB6, NDUFB7, NDUFC1, NDUFS2, NDUFS4, NDUFS6, NDUFS8, NDUFV1, NECTIN2, NEDD4L, NEK8, NELL1, NEU1, NEURL2, NFASC, NFE2L3, NFS1, NHEJ1, NHERF1, NHERF2, NHERF4, NHLRC4, NHSL3, NINJ1, NINL, NIPSNAP1, NIT1, NIT2, NKAIN4, NLRP9, NME2, NME6, NMNAT1, NMRAL1, NOL7, NOP10, NOSTRIN, NOX4, NOXA1, NPHS1, NPHS2, NPL, NPR3, NPY1R, NPY5R, NQO2, NR0B2, NR1H4, NR2F1, NR2F6, NRL, NSUN7, NT5C, NTN4, NTNG1, NTRK1, NUAK2, NUCB1, NUDT13, NUDT14, NUDT15, NUDT16L1, NUDT22, NUDT6, NUDT8, NUDT9, NUP214, NXNL2, NXPH2, OARD1, OCEL1, OCIAD2, OCSTAMP, OGDHL, OGG1, OMA1, OPA3, OPLAH, OR10J5, OR2T10, OR2T2, OR2T29, OR2T35, OR2T5, ORMDL2, OSBPL10, OSBPL3, OST4, OXER1, OXGR1, OXLD1, OXNAD1, OXSM, P2RY6, P3H2, PABPC1L, PAFAH2, PAH, PAK4, PALM3, PALS1, PANK1, PAPLN, PAPPA2, PAQR5, PAQR7, PARD6B, PARP10, PARP3, PARS2, PATJ, PATZ1, PAX2, PAX8, PBLD, PCARE, PCBD1, PCBP2, PCCA, PCCB, PCDH1, PCED1A, PCK1, PCK2, PCNX3, PCTP, PDE1A, PDE6G, PDF, PDSS2, PDZK1, PDZK1IP1, PEBP1, PECR, PEPD, PET100, PEX7, PFKL, PGAP3, PGAP6, PGCKA1, PGLS, PGPEP1, PHACTR4, PHB1, PHPT1, PHYH, PHYHD1, PHYKPL, PIERCE2, PIGH, PIGO, PIGQ, PIGS, PIH1D1, PILRB, PIM3, PINLYP, PIP4K2C, PIPOX, PITPNM1, PITPNM2, PKHD1, PKLR, PLA2G15, PLA2G4A, PLA2R1, PLAAT2, PLAAT4, PLAT, PLAU, PLCG2, PLEKHA1, PLEKHA6, PLEKHA7, PLEKHB2, PLEKHJ1, PLGRKT, PLPBP, PLSCR1, PLTP, PLXNB1, PLXNB2, PMF1, PMM1, PMPCB, PNKD, PNKP, PNP, PNPO, PODXL, POFUT2, POLD4, POLDIP2, POLM, POLR1H, POLR2C, POLR2H, POLR2L, POP5, POU2AF3, POU3F3, POU5F1, POU5F1B, PPA2, PPARA, PPARGC1A, PPCDC, PPCS, PPDPF, PPIL2, PPP1CA, PPP1R16A, PPP1R26, PPP2R3A, PPP4C, PRAP1, PRCP, PRDM4, PRDX1, PRDX3, PRDX5, PRELID1, PRKAB1, PRKD1, PRMT6, PRODH2, PROM1, PROM2, PRORP, PROSER2, PROZ, PRPF40B, PRR13, PRR15, PRR5, PRRG2, PRSS8, PSENEN, PSG9, PSKH1, PSKH2, PSMC4, PSMD9, PSME1, PSME2, PSME3, PTBP1, PTBP3, PTGER1, PTGER3, PTGER4, PTGR1, PTH1R, PTH2R, PTPN1, PTPN3, PTPRJ, PTPRO, PTPRQ, PTS, PTTG1IP, PUM3, PXMP2, PYCR3, QARS1, QPRT, QRFPR, QTRT1, RAB11FIP3, RAB11FIP5, RAB13, RAB17, RAB19, RAB29, RAB36, RAB43, RAB5C, RABEP2, RABGEF1, RAG1, RAMP3, RANBP3L, RANGRF, RAP1GAP, RAPGEF3, RARB, RASAL1, RASD1, RASL11A, RASL11B, RASSF4, RASSF7, RBBP8, RBKS, RBM23, RBM47, RBP5, RCE1, RDH8, RECQL5, RELB, REN, RER1, RFXANK, RGL3, RGS3, RHBG, RHOBTB1, RHOC, RHOT2, RHPN1, RHPN2, RIDA, RIPOR1, RIPOR3, RIPPLY3, RIT1, RITA1, RMC1, RMND1, RNASEK, RNF114, RNF121, RNF135, RNF152, RNF181, RNF183, RNF186, RNF207, RNF212, RNF212B, RNF213, RNF224, RNF5, RNLS, RNPEPL1, ROMO1, RPA3, RPH3AL, RPS19BP1, RPS26, RRP36, RSAD1, RTCA, RTCB, RTKN, RTN4IP1, RTP4, S100A5, SALL1, SAMD11, SAMD5, SAPCD1, SARS2, SAT2, SBNO2, SCAMP2, SCAMP3, SCAMP4, SCAND1, SCGB1C1, SCIN, SCLY, SCNN1A, SCNN1G, SCO1, SCP2, SCRN2, SCTR, SDC1, SDC4, SDF2, SDHAF3, SDHB, SDHC, SDHD, SDSL, SEC11A, SEC14L6, SEC16B, SEC23B, SEC61B, SELENOH, SEMA4B, SEPHS1, SEPHS2, SEPSECS, SERF2, SERINC2, SESN2, SF3B5, SF3B6, SFRP1, SFXN2, SFXN4, SGK2, SGPP1, SH2B1, SH2D3A, SH2D4A, SH3BP2, SH3TC1, SH3YL1, SHB, SHFL, SHISA2, SHISA3, SHISA5, SHLD2, SHMT1, SHPK, SIAE, SIGIRR, SIM1, SIM2, SINHCAF, SIPA1L3, SKAP1, SLC12A1, SLC12A3, SLC12A7, SLC13A1, SLC13A2, SLC13A3, SLC14A2, SLC16A12, SLC16A13, SLC16A4, SLC16A5, SLC16A9, SLC17A1, SLC17A3, SLC1A1, SLC22A11, SLC22A12, SLC22A13, SLC22A2, SLC22A24, SLC22A5, SLC22A6, SLC22A7, SLC22A8, SLC23A1, SLC23A3, SLC25A1, SLC25A10, SLC25A11, SLC25A13, SLC25A16, SLC25A30, SLC25A35, SLC25A39, SLC25A42, SLC25A44, SLC26A1, SLC26A6, SLC27A2, SLC27A4, SLC28A1, SLC2A11, SLC2A4RG, SLC2A9, SLC30A2, SLC30A9, SLC33A2, SLC34A1, SLC34A3, SLC35A4, SLC35B1, SLC35B2, SLC35D2, SLC35F5, SLC35F6, SLC36A2, SLC37A4, SLC38A11, SLC39A1, SLC39A13, SLC39A4, SLC39A5, SLC39A9, SLC3A1, SLC3A2, SLC43A2, SLC44A3, SLC45A2, SLC45A4, SLC47A1, SLC47A2, SLC49A3, SLC4A1, SLC4A11, SLC4A2, SLC4A4, SLC4A9, SLC50A1, SLC52A3, SLC5A10, SLC5A12, SLC5A2, SLC5A9, SLC60A2, SLC67A1, SLC6A12, SLC6A13, SLC6A18, SLC6A19, SLC75A1, SLC7A13, SLC7A7, SLC7A8, SLC9A3, SLCO4A1, SLCO4C1, SMARCD1, SMCO4, SMDT1, SMG5, SMIM1, SMIM12, SMIM20, SMIM24, SMIM26, SMIM32, SMIM34, SMIM5, SMO, SMPD1, SMUG1, SNF8, SNRPD3, SNRPG, SNX10, SNX29, SNX4, SNX5, SOCS1, SOD1, SOWAHB, SOX12, SOX6, SPAG5, SPAG7, SPATA13, SPATA2L, SPATS2L, SPCS1, SPEF2, SPHK2, SPINT1, SPINT2, SPNS1, SPNS2, SPNS3, SPP1, SPR, SPRYD4, SPSB2, SPTLC3, SRP14, SRSF9, SSC4D, SSNA1, ST14, ST6GAL1, STAP1, STK16, STK32B, STOML2, STPG2, STRA6, STRA8, STRADB, STX18, STX3, SUCLG1, SUCLG2, SUCNR1, SUGCT, SULT1C2, SULT1C4, SUMF1, SUMF2, SUOX, SURF1, SUSD1, SUSD3, SVOPL, SWSAP1, SYNE2, SYNE4, SYNJ2BP, SYS1, TAAR6, TACO1, TAF6L, TAL2, TAPBP, TAPBPL, TARBP2, TBC1D1, TBC1D13, TBC1D14, TBC1D16, TBC1D19, TBC1D24, TBCA, TBX2, TCAIM, TCF21, TCIM, TCN2, TCTA, TCTN1, TCTN2, TDRP, TEFM, TEK, TEN1, TEPSIN, TEX264, TFAP2B, TFCP2L1, TFEC, TGIF1, TGOLN2, THAP4, THEM4, THEM6, THNSL2, THOC6, THPO, THSD7A, THTPA, TIGD1, TIMCC, TIMM10, TIMM10B, TIMM13, TIMM22, TINAG, TINAGL1, TLCD1, TLN2, TM2D2, TM4SF18, TM7SF3, TM9SF1, TMBIM6, TMC4, TMCO1, TMCO4, TMED1, TMED4, TMED5, TMEM101, TMEM102, TMEM106A, TMEM106C, TMEM107, TMEM116, TMEM127, TMEM129, TMEM139, TMEM141, TMEM147, TMEM14C, TMEM150A, TMEM171, TMEM174, TMEM176A, TMEM176B, TMEM177, TMEM179B, TMEM186, TMEM192, TMEM204, TMEM205, TMEM207, TMEM208, TMEM213, TMEM219, TMEM223, TMEM230, TMEM234, TMEM238, TMEM252, TMEM255B, TMEM256, TMEM259, TMEM37, TMEM51, TMEM52B, TMEM53, TMEM59, TMEM60, TMEM61, TMEM72, TMEM82, TMEM86A, TMEM88, TMEM9, TMPRSS4, TMUB1, TMX2, TNFAIP1, TNFAIP2, TNFRSF12A, TNFRSF14, TNFRSF21, TNFSF10, TNFSF13, TNFSF15, TNIP2, TNS3, TOM1L1, TOMM22, TOMM5, TOP6BL, TOR4A, TOX3, TP53I13, TP53I3, TPGS1, TPI1, TPMT, TRABD2B, TRADD, TRAF4, TRAPPC1, TRAPPC4, TRAPPC6A, TREH, TRIB2, TRIM10, TRIM14, TRIM15, TRIM26, TRIM38, TRIM47, TRIM6, TRIM68, TRIM8, TRIP4, TRIP6, TRMU, TRPC7, TRPM4, TRPT1, TRPV4, TRPV5, TSEN54, TSFM, TSG101, TSPAN1, TSPAN12, TSPAN17, TSPAN33, TSPAN9, TST, TSTD1, TTC38, TTC39A, TTYH3, TUBAL3, TUBGCP2, TUFM, TUT1, TXN, TXN2, TXNDC17, TXNDC9, TXNRD2, U2AF1L4, UAP1L1, UBA5, UBB, UBD, UBL5, UFC1, UGT2A3, UGT2B7, UGT3A1, UMOD, UNC119B, UNC5CL, UPB1, UPP1, UPP2, UQCC3, UQCC5, UQCRFS1, UQCRQ, USH1C, USP2, USP43, UTP4, UXS1, VAC14, VAMP8, VAV2, VAV3, VCAM1, VEPH1, VKORC1, VMA12, VPS25, VPS26C, VPS28, VPS37D, VTCN1, VTI1A, VWA5B1, VWA7, WARS2, WDR18, WDR72, WDR73, WDR83OS, WDR91, WDSUB1, WEE2, WFDC2, WNK4, WNT8B, WNT9B, WWC1, XYLB, YDJC, YJU2B, ZBTB42, ZC3H3, ZDHHC1, ZDHHC12, ZDHHC16, ZDHHC23, ZDHHC24, ZDHHC4, ZDHHC6, ZFYVE19, ZGPAT, ZMIZ2, ZNF124, ZNF165, ZNF320, ZNF33B, ZNF433, ZNF44, ZNF443, ZNF467, ZNF468, ZNF480, ZNF503, ZNF513, ZNF564, ZNF611, ZNF618, ZNF672, ZNF684, ZNF69, ZNF691, ZNF697, ZNF700, ZNF763, ZNF799, ZNF816, ZNF823, ZNF83, ZNF837, ZNF844, ZNF860, ZNF878, ZNF888, ZNG1A, ZNHIT1, ZNRF2, ZNRF3, ZPLD1, ZSCAN16, ZSCAN2, ZSWIM7, ZXDC, ZYG11A
Column: 41467_2020_20087_MOESM11_ESM.xlsx-Supplementary_Data_8B-FinucaneSEG_Kidney_Cortex
Caption: S-LDSC. We determined that the non-coding annotations retained the bulk of the overall signals (**8**)  Supplementary Dataset 8

Paper: PMC7721881 (part 25 of 81)
